Paper: PMC4344508
Gene lists read by software from the paper's tables and supplementary files (Rummagene). Names were converted to human gene symbols, whatever the organism studied; row order is not kept.

Column: supp_gkv070_nar-03290-a-2014-File009.xlsx-Plate-5-Well_position
Caption: SUPPLEMENTARY DATA
Genes (22): C7 DIO3 USE1 C3 C5 F7 CENPX ARHGEF15 DIO2 C4A ATP5PF C2 F3 ELSPBP1 C6 F2 C9 MAB21L3 UBA7 F5 C12orf57 ACKR2

Column: supp_gkv070_nar-03290-a-2014-File008.xlsx-Sheet1-LUZP4_IP
Caption: SUPPLEMENTARY DATA
Genes (77): RPS15 ERH TJP2 RNPS1 DDX21 H1-3 LIMA1 RPL35 BANF1 CFL2 LUZP1 THOC2 SRGAP2 LUZP4 SHKBP1 PPP1R18 H4C15 PPP1R12A RPA1 AIF1L SRRT ALYREF EIF4A3 SRSF6 PALM2AKAP2 TMOD2 SRSF10 BCLAF1 SPECC1L TJP1 H2AC7 PPP1CB RPL27A DDX5 CSRP2 H3-4 CORO1B MACROH2A1 ACTN4 THOC5 SRSF7 THOC1 FAU POLDIP3 RPS7 MAGOH RBM8A EFHD1 KIAA1671 THRAP3 SRSF3 CALD1 ABLIM1 CALM3 DDX39B PNN SVIL RPL22 STK38L PAWR CSNK2A1 ACTN1 DDX1 SAP18 RPL24 RBMX RPS13 PLS3 ACIN1 PDLIM7 AMOT SRSF1 H2BC3 FUS RPSA RPL26 PDLIM1

Column: supp_gkv070_nar-03290-a-2014-File008.xlsx-Sheet1-Control_IP
Caption: SUPPLEMENTARY DATA
Genes (9): H3-4 MACROH2A1 CALM3 H2AC4 ACTN4 RBMX BANF1 H2AC7 H4C15
